Paper: PMC8140133 (part 2 of 3)
Source: Rummagene, which extracts columns of genes from supplementary tables. Genes are given as human symbols even where the study used another organism, and not in the table's order.

Column: 41467_2021_23327_MOESM9_ESM.xlsx-neural_crest_cells_patient-Unnamed_7
Caption: kit (Illumina) via selection on poly(dT) beads. The resulting libraries were paired-end sequenced to >**5**  Supplementary Data 5
Genes (2319): AASS, ABCA12, ABCA3, ABCA7, ABCA9, ABCC4, ABCD4, ABCE1, ABCF2, ABCG1, ABCG2, ABHD5, ABHD8, ABI3BP, ABLIM3, ABTB3, ACBD7, ACE2, ACKR3, ACOT9, ACP5, ACP6, ACSF2, ACSL4, ACSS3, ACTBL2, ACTN2, ACTRT3, ACVRL1, ADA2, ADAM12, ADAM22, ADAMTS1, ADAMTS10, ADAMTS12, ADAMTS13, ADAMTS15, ADAMTS16, ADAMTS19, ADAMTS20, ADAMTS4, ADAMTS6, ADAMTS7, ADAMTSL3, ADAP1, ADCY4, ADCY8, ADGB, ADGRB3, ADGRD1, ADGRE5, ADGRF4, ADGRF5, ADGRG1, ADGRG4, ADGRL3, ADGRV1, ADH1A, ADI1, ADK, ADORA2A, ADORA2B, ADRA2A, ADRA2C, ADSS1, AEBP1, AEN, AFAP1L1, AFP, AGAP2, AGAP4, AGO4, AHCY, AHNAK, AHNAK2, AHSA1, AIF1L, AK4, AK5, AKAP11, AKNA, AKR1C1, AKR1C3, AKR7A3, ALDH1A1, ALDH1A2, ALDH1B1, ALDOA, ALDOC, ALG1, ALG3, ALK, ALKBH2, ALKBH8, ALOX5AP, ALPK1, ALX1, ALX3, ALX4, AMACR, AMOT, AMPH, ANGPT2, ANGPTL1, ANGPTL4, ANK1, ANK3, ANKDD1A, ANKRD28, ANKRD33, ANKRD6, ANO1, ANO8, ANPEP, ANXA10, ANXA9, AOC2, AP1G2, AP1S1, AP1S3, AP3D1, AP5S1, APCDD1L, APMAP, APOBEC3B, APOC1, APOL3, APPL2, AQP3, ARAP2, ARF6, ARFGEF3, ARG2, ARHGAP18, ARHGAP20, ARHGAP22, ARHGAP8, ARHGEF25, ARID3B, ARID4A, ARK2C, ARL17B, ARL4C, ARL8B, ARMC12, ARMC6, ARNT, ARR3, ARRB2, ARSB, ARSI, ARVCF, ASAP3, ASIC3, ASIC4, ASPHD1, ASPRV1, ATAD3A, ATAD3B, ATAD3C, ATG16L1, ATG9B, ATL1, ATL3, ATOH8, ATP10B, ATP13A2, ATP1A3, ATP1B2, ATP2A2, ATP2B3, ATP5MC1, ATP6AP2, ATP6V0D1, ATP6V1B1, ATP8A1, AXL, AZIN2, B3GALT1, B3GALT5, B3GAT2, B4GALNT4, BAG3, BAIAP2, BAMBI, BARHL1, BARX2, BCAP31, BCAS3, BCHE, BCL2, BDH2, BDKRB2, BEAN1, BEND6, BEST1, BEST3, BEX2, BGN, BHLHE40, BHLHE41, BIK, BIRC7, BMAL1, BMAL2, BMERB1, BMF, BMP1, BMP6, BRICD5, BRINP2, BRMS1, BRWD1, BSG, BST1, BTBD3, BTN2A2, BTN3A1, BTN3A3, BYSL, C11orf87, C12orf57, C14orf132, C1QL1, C1QL3, C1QTNF3, C1QTNF4, C1R, C1RL, C1orf53, C1orf54, C20orf202, C20orf96, C2CD2, C2orf68, C2orf80, C3AR1, C3orf52, C3orf80, C5, C5orf58, C9orf40, CA11, CA13, CA14, CAB39, CACNA1B, CACNA1C, CACNA1D, CACNA1G, CACNA1H, CACNA2D1, CACNA2D2, CACNA2D3, CAD, CADM4, CALB2, CALCRL, CALR, CAMK1D, CAMK1G, CAMK2A, CAMK2N1, CAMK2N2, CAPG, CAPN2, CAPN6, CAPS, CARD10, CARD11, CARF, CARNMT1, CASKIN1, CAST, CATSPER1, CAV1, CAVIN2, CAVIN3, CAVIN4, CBLB, CBLN2, CBR3, CBX2, CBX7, CCBE1, CCDC136, CCDC137, CCDC146, CCDC149, CCDC169, CCDC178, CCDC180, CCDC188, CCDC22, CCDC47, CCDC57, CCDC63, CCDC7, CCDC85A, CCDC86, CCHCR1, CCL2, CCL7, CCM2L, CCN4, CCNB1IP1, CCNB3, CCND1, CCNG2, CCR1, CCR10, CCT6A, CD109, CD151, CD200, CD320, CD37, CD44, CD59, CD74, CD82, CDC42EP3, CDC42EP5, CDCP1, CDH11, CDH13, CDH20, CDH24, CDH3, CDH7, CDHR1, CDK17, CDK18, CDK6, CDKL5, CDKN1B, CDKN1C, CDKN2A, CDKN2C, CDON, CDRT4, CEACAM1, CEACAM21, CECR2, CELF2, CEMIP, CEP15, CEP55, CEP70, CER1, CES3, CFAP157, CFAP45, CFLAR, CGREF1, CHAD, CHGB, CHN2, CHODL, CHPT1, CHRD, CHRNB4, CHST11, CHST7, CHST9, CILP, CIMIP2B, CISD1, CLCA2, CLCN1, CLCN6, CLCNKB, CLDN14, CLDN15, CLDN18, CLDN4, CLEC14A, CLEC1A, CLEC2D, CLHC1, CLMB, CLMN, CLPB, CLPTM1, CLSTN2, CLSTN3, CLU, CLUH, CMBL, CNIH3, CNPY1, CNTN4, CNTN6, CNTRL, COA7, COL13A1, COL14A1, COL15A1, COL16A1, COL17A1, COL1A1, COL1A2, COL23A1, COL24A1, COL25A1, COL26A1, COL28A1, COL2A1, COL5A3, COL6A1, COL6A2, COL7A1, COL8A2, COL9A1, COL9A2, COL9A3, COLEC12, COLGALT1, COLQ, COQ2, CORIN, CORO2A, CORO2B, CORO6, CPA4, CPAMD8, CPEB2, CPED1, CPM, CPN2, CPS1, CRABP1, CRABP2, CRACD, CRACDL, CRB2, CRCP, CREB3L1, CREG2, CRELD2, CRH, CRHBP, CRLF1, CRYBG1, CRYM, CRYZL2P-SEC16B, CSAD, CSF1R, CSF3R, CSMD2, CSMD3, CSPG5, CSRNP1, CSRNP3, CST1, CST3, CT55, CT83, CTNND2, CTSA, CTSB, CTSH, CTSK, CTU2, CUL9, CXCL14, CXCL2, CXCR4, CYB561, CYB561D2, CYB5A, CYCS, CYP11A1, CYP26A1, CYP2B6, CYP2R1, CYP2S1, CYP39A1, CYSLTR1, CYYR1, D2HGDH, DACT3, DAG1, DAPK2, DARS1, DBH, DBP, DCAF13, DCAF4, DCBLD1, DCBLD2, DCC, DCHS1, DCLK2, DCN, DCUN1D2, DCX, DDIT4, DDX18, DDX21, DDX49, DDX60L, DEF6, DENND6B, DERL3, DGAT1, DGAT2, DGKG, DHDH, DHRS3, DHX37, DIAPH3, DIO3, DIRAS2, DIXDC1, DKK1, DLGAP1, DLL1, DLX1, DMGDH, DMPK, DMRTA1, DNAH1, DNAH17, DNAH5, DNAI3, DNAI7, DNAJC12, DNAJC3, DNASE1, DNASE1L1, DNER, DNHD1, DNM3, DNMBP, DNMT3A, DOCK2, DOK5, DOK6, DOP1B, DPEP1, DPF3, DPH2, DPP4, DPP9, DPPA4, DRC12, DRGX, DSC2, DSCAM, DSG2, DTNA, DTX1, DTX3L, DUOX1, DUSP10, DUSP15, DUSP23, DUSP4, DUSP5, DUSP6, DYNLT3, DYRK3, EBF2, EBF3, EBI3, EBNA1BP2, ECI1, EDA2R, EDEM2, EDEM3, EDN3, EDNRB, EFCAB12, EFCC1, EFHD2, EFNA1, EFNA2, EFNA3, EFNA4, EFNB2, EFNB3, EFS, EGF, EGFL6, EGFR, EGR2, EHD1, EIF2S1, EIF3B, EIF5A, EIF5AL1, EIF5B, EIF6, ELAPOR2, ELAVL2, ELF4, ELFN2, ELN, EMC1, EMCN, EMILIN2, EMP3, EN2, ENO1, ENO3, ENOX1, ENPP1, ENTPD1, ENTPD3, ENTPD6, ENTPD8, ENTREP2, EOMES, EPB41, EPB41L4A, EPCAM, EPCIP, EPHA6, EPHB3, EPHB6, EPHX2, EPYC, ERAP1, ERAP2, ERBB3, EREG, ERFE, ERG, ERMAP, ERO1A, ERV3-1, ESPNL, ESRRB, ETV1, ETV4, EVA1C, EXPH5, EYA1, EYA4, F13A1, F2RL1, FABP3, FABP5, FADS2, FAM110B, FAM110D, FAM117A, FAM120A, FAM13C, FAM167A, FAM174C, FAM181B, FAM193B, FAM227A, FAM228A, FAM229A, FAM241A, FAM3A, FAM86B1, FAM86B2, FAM89A, FAM90A1, FAS, FAT3, FAT4, FAXDC2, FBLN2, FBLN7, FBN3, FBXO15, FDPS, FER1L5, FERMT1, FERRY3, FGD4, FGD5, FGF5, FGF7, FGFBP3, FGFR4, FHOD1, FIGNL2, FILIP1, FJX1, FLI1, FLNA, FLNC, FLRT1, FMN2, FMO1, FMO3, FMOD, FNDC5, FNDC9, FOLH1, FOSB, FOSL1, FOXL2, FOXL2NB, FOXP2, FOXQ1, FRAS1, FRAT1, FREM1, FREM2, FRMD5, FRMD6, FRMD7, FRMPD4, FRRS1, FRRS1L, FRS3, FRZB, FSBP, FSIP2, FST, FSTL5, FTSJ1, FUT8, FXYD2, FXYD5, FZD2, FZD4, FZD6, G6PD, GABRA3, GABRA5, GABRB3, GABRR1, GAD1, GAL, GAL3ST3, GALNT14, GALNT15, GALNT17, GALNT2, GALNT3, GALNT6, GALNT7, GALT, GAPDH, GAR1, GAREM2, GARNL3, GAS1, GAS2, GAS6, GAS7, GASK1B, GATA2, GATA4, GBA1, GBE1, GBGT1, GBP1, GBX2, GCA, GCHFR, GCLM, GCNT1, GCNT2, GDA, GDF5, GDPD2, GDPD3, GEM, GFRA1, GFRA2, GFY, GIPR, GLB1L, GLDC, GLIS3, GMFG, GNAI1, GNAO1, GNAT2, GNB5, GNG7, GNG8, GNGT2, GNL2, GNPTAB, GOLGA8R, GPAT3, GPATCH4, GPC1, GPC2, GPC3, GPD1L, GPR137C, GPR162, GPR39, GPR4, GPR63, GPR68, GPRIN1, GPRIN2, GRAMD1C, GREB1, GRIA1, GRIA3, GRID1, GRIN2A, GRIP1, GRK3, GRM4, GRM6, GRP, GRPEL1, GRPR, GRTP1, GRWD1, GSDMB, GSDMD, GSTM4, GSTM5, GTF2IRD1, GTF3A, GTPBP4, GUCA1B, GUCY1A1, GUCY1B1, GULP1, GVQW3, GXYLT2, H1-0, H1-10, H2AC6, HAAO, HAS1, HAS2, HAS3, HAUS4, HBE1, HCCS, HDAC5, HDAC9, HDHD3, HEATR3, HEPH, HERC3, HES2, HES6, HFE, HGF, HGS, HIP1, HIP1R, HIVEP2, HIVEP3, HK2, HLA-A, HLA-C, HM13, HMCN1, HMGA1, HMGCR, HMGCS1, HMGN5, HOMER2, HOPX, HOXA10, HOXA11, HOXB3, HOXB4, HOXB5, HOXB6, HOXB7, HOXB8, HOXC6, HOXD8, HPRT1, HRAS, HRC, HRH1, HS6ST2, HSD11B1L, HSD17B7, HSPA12A, HSPA12B, HSPA2, HSPA8, HSPH1, HTR1D, HTR2A, HTR2B, HTR3B, HUNK, HUS1, HVCN1, HYAL1, HYPK, ICOSLG, ID2, IDH3A, IDH3G, IDNK, IFFO2, IFI27, IFI44, IFI44L, IFITM10, IFNLR1, IFRD2, IFT140, IFT27, IFTAP, IGDCC3, IGF1, IGF1R, IGF2, IGFBPL1, IGLON5, IGSF22, IGSF3, IGSF9, IGSF9B, IKZF2, IL11, IL11RA, IL15RA, IL17RD, IL18BP, IL1A, IL21R, IL27RA, IL31RA, IL32, IL33, IL6, IL6R, ILDR2, IMP4, IMPDH1, INA, INAVA, ING4, INHBB, INHBE, INKA1, INKA2, INPP5F, INSRR, IQCN, IQGAP2, IQSEC2, IRAK2, IRAK3, IRF1, IRS1, IRX3, ISLR, ISYNA1, ITGA2, ITGA2B, ITGA3, ITGA6, ITGA8, ITGA9, ITGB6, ITGB8, ITIH5, ITK, ITM2A, ITPA, ITPR3, ITPRIP, JADE1, JADE2, JAK2, JMJD7-PLA2G4B, JPH4, JUN, KANSL1, KATNAL2, KAZALD1, KBTBD13, KBTBD8, KCNA4, KCNAB2, KCNAB3, KCNB2, KCNC4, KCNE2, KCNE4, KCNIP1, KCNJ12, KCNJ16, KCNJ4, KCNK3, KCNK5, KCNMA1, KCNMB4, KCNN1, KCNN4, KCNQ2, KCNQ5, KCNT2, KCNU1, KCP, KDM4C, KDM6B, KDM7A, KDR, KIAA1549L, KIAA1614, KIAA1958, KIF27, KIF3B, KISS1, KLF10, KLF15, KLF4, KLF5, KLHDC7A, KLHL14, KLHL17, KLHL21, KLHL24, KLHL31, KLHL35, KLHL4, KMT5C, KPNA3, KPNA4, KRABD2, KREMEN1, KRT15, KRT19, KRT34, KRT6A, KRT79, KRTAP2-3, KSR2, L1CAM, L3MBTL1, L3MBTL2, LACC1, LAMA1, LAMA2, LAMC3, LAMP1, LAMP2, LAMP5, LAP3, LASP1NB, LCTL, LDB2, LDHA, LEF1, LETM1, LETMD1, LGALS1, LGALS3BP, LGI4, LGR6, LHX6, LHX8, LIAT1, LIF, LIFR, LIMCH1, LIMS1, LIN28B, LIN52, LIN7C, LIPH, LIX1, LMNA, LMX1B, LNP1, LONRF2, LOXL4, LPAR1, LPAR2, LPAR3, LPAR4, LPAR5, LPL, LRFN5, LRG1, LRGUK, LRP1B, LRP6, LRPAP1, LRRC15, LRRC17, LRRC3B, LRRC4B, LRRC4C, LRRC58, LRRC59, LRRC70, LRRC75B, LRRFIP1, LRRK1, LRRN2, LRRN4, LRRN4CL, LRRTM1, LSAMP, LTB4R, LTBP4, LTV1, LUM, LYAR, LYPD1, LYPD3, LYPD6, LYPD6B, LYSMD2, LZTS1, MACIR, MACROD1, MAFB, MAGEB17, MAGEC3, MAGEF1, MAGI1, MAK16, MAMDC4, MAMLD1, MAN2B2, MAP10, MAP2K3, MAP2K6, MAP3K1, MAP3K21, MAP4K4, MAP6, MAP7D3, MAPK10, MAPK15, MAPK8IP2, MAPRE1, MARK1, MASP1, MATCAP1, MATCAP2, MBP, MBTD1, MCTP2, MCUB, MDFI, MDGA1, MDGA2, MDK, MDM2, MECOM, MEF2C, MEGF6, MEOX1, MEOX2, MERTK, MET, METTL1, MEX3A, MFAP4, MFSD1, MFSD2A, MFSD6, MGAT3, MGAT4C, MGP, MICALL2, MID2, MINDY1, MINDY2, MLEC, MLKL, MLPH, MLXIPL, MMGT1, MMP1, MMP10, MMP13, MMP15, MMP24, MMP25, MMRN1, MMRN2, MOCOS, MORC4, MORN3, MORN4, MOSPD1, MPHOSPH6, MPP4, MPPED2, MPZL2, MR1, MRPL15, MRPL24, MRPS35, MRTO4, MSANTD3, MSI2, MST1, MSTN, MSX1, MT1E, MT1F, MT1X, MT2A, MTARC1, MTCL1, MTDH, MTHFR, MTLN, MTM1, MTNAP1, MTUS1, MUC12, MUC19, MVK, MVP, MXRA8, MYBBP1A, MYC, MYEOV, MYH7B, MYL10, MYL3, MYL7, MYLIP, MYLK2, MYO10, MYO15B, MYO16, MYO3A, MYO5A, MYO7A, MYOG, MYOM3, MYOZ3, MZT1, N4BP2L1, NAA10, NAA15, NAAA, NAALAD2, NAIP, NAP1L5, NAPB, NAT2, NBN, NBPF3, NCALD, NCAM2, NCAN, NCDN, NCEH1, NCLN, NCOR2, NDNF, NDRG1, NDRG2, NDST4, NDUFAF4, NECTIN3, NEFH, NEGR1, NEIL2, NELL1, NELL2, NF2, NFATC2, NFATC4, NFIB, NFIC, NFIX, NFKBIB, NFXL1, NGEF, NGFR, NHERF2, NHLRC4, NIFK, NINL, NIP7, NIPAL4, NIPSNAP3B, NKAIN4, NKD2, NKX3-1, NLN, NLRC5, NLRP2, NME4, NMI, NMNAT2, NNAT, NOC2L, NOCT, NOL4L, NOL6, NOMO2, NOMO3, NOP14, NOP16, NOP2, NOPCHAP1, NOSTRIN, NOVA1, NOVA2, NOX5, NPAS2, NPAS3, NPFFR1, NPIPA5, NPIPB15, NPIPB6, NPPB, NPR1, NPTX2, NPTXR, NPW, NPY1R, NR1D1, NR1H3, NR2C2AP, NR2F2, NR6A1, NRCAM, NRG1, NRIP3, NRP1, NRTN, NRXN1, NSF, NSG1, NSMAF, NT5DC3, NT5E, NTF3, NTF4, NTN4, NTRK1, NTRK2, NTS, NTSR1, NUDC, NUDT15, NUPR1, NUPR2, NUS1, NUTM2D, NWD2, NXPH3, NYNRIN, OBSCN, ODAD4, ODAM, ODAPH, ODC1, OGFRL1, OGT, OLFM1, OLFM3, OLFML3, OLIG2, OPLAH, OSBPL10, OSBPL3, OSMR, OSR2, OTUD6B, OXER1, OXR1, P2RY14, P2RY4, P4HA3, PABPC4, PAFAH2, PAIP2, PAIP2B, PAK1IP1, PALD1, PALM2AKAP2, PAMR1, PAPPA2, PAQR6, PARP12, PARP4, PARP9, PAWR, PAX3, PAX8, PAX9, PBX1, PBX4, PCCA, PCDH12, PCDH15, PCDH17, PCDH18, PCDH8, PCDH9, PCDHA1, PCDHA10, PCDHA11, PCDHA2, PCDHA6, PCDHA7, PCDHA8, PCDHAC2, PCDHB11, PCDHB12, PCDHB13, PCDHB15, PCDHGA10, PCDHGA11, PCDHGA3, PCDHGA4, PCDHGA6, PCDHGA7, PCDHGA9, PCDHGB4, PCDHGC3, PCDHGC5, PCMTD1, PCSK1, PCSK1N, PCSK4, PCSK5, PCSK6, PCSK9, PCYT1B, PDCD1LG2, PDE10A, PDE1A, PDE4B, PDE4DIP, PDE5A, PDE6B, PDE9A, PDIA3, PDZD2, PDZD4, PDZD8, PDZRN4, PEAK3, PEBP4, PELI1, PELI2, PERP, PES1, PEX6, PFKFB1, PGAM1, PGAM5, PGBD5, PGF, PGM2, PHACTR2, PHACTR3, PHC1, PHETA2, PHEX, PHF21A, PHF21B, PHLDA1, PHYHIPL, PI16, PI4K2B, PIGT, PIK3CB, PINLYP, PITPNM2, PITPNM3, PITX2, PIWIL4, PKDCC, PKDREJ, PKM, PLA2G10, PLA2G3, PLA2G4A, PLAC8, PLAU, PLAUR, PLCD1, PLCD3, PLCD4, PLCG2, PLCH2, PLEC, PLEK2, PLEKHA4, PLEKHA5, PLEKHF2, PLEKHH2, PLEKHH3, PLIN4, PLK2, PLN, PLOD3, PLP2, PLPP4, PLPP7, PLPPR3, PLSCR4, PLVAP, PLXDC2, PLXNA3, PLXNA4, PLXNB3, PLXNC1, PMEL, PMEPA1, PNMA3, PNMA8A, PNO1, PNP, PNPLA3, PNPO, PNRC2, PODN, PODXL, POFUT1, POLB, POLE4, POLR1F, POLR1G, POLR2L, POLR3G, POMZP3, PON2, POPDC3, POU2F2, POU2F3, POU3F1, POU3F2, PPFIA4, PPFIBP1, PPFIBP2, PPID, PPM1E, PPP1R14C, PPP1R1B, PPP1R1C, PPP1R3F, PPP2R2C, PPP3CA, PPRC1, PPTC7, PRDM6, PRDX4, PREX1, PREX2, PRG4, PRICKLE2, PRKCA, PRKD2, PRMT2IP, PRND, PROCA1, PROCR, PROM1, PROM2, PROX1, PRPH2, PRR18, PRR29, PRR36, PRR5L, PRRC1, PRRG3, PRRT2, PRRT4, PRRX2, PRSS22, PRSS23, PRSS27, PRUNE1, PRX, PSD2, PSMD12, PSMD2, PSME3, PTCHD4, PTDSS1, PTGER2, PTGER4, PTGIS, PTH1R, PTHLH, PTP4A3, PTPN1, PTPN13, PTPN14, PTPN22, PTPN5, PTPRE, PTPRK, PTPRN, PTPRZ1, PURG, PUS1, PUS7, PVR, PVRIG, PWP2, PXN, PYCR3, PYROXD2, QPCT, QSOX1, QTRT2, RAB11FIP5, RAB21, RAB27B, RAB33A, RAB38, RAB3C, RAB3D, RAB3IL1, RABEPK, RABGGTA, RABL2A, RAD23B, RADIL, RALYL, RAMP2, RANBP3L, RAP1GAP2, RAP2B, RAPGEF5, RAPGEFL1, RARG, RARRES2, RASAL2, RASD2, RASEF, RASGRF1, RASGRP2, RASIP1, RASL11B, RASL12, RASSF9, RBFOX1, RBM11, RBM5, RBP4, RBP5, RCBTB2, RCN3, RCOR2, RCSD1, RDH16, RECK, RELB, REM1, REM2, REN, RERG, RET, RFTN2, RFX4, RFX5, RGL4, RGMB, RGS1, RGS17, RGS2, RGS20, RGS5, RGS7BP, RHBDF2, RHOJ, RHPN1, RIGI, RIMS3, RIN1, RIOK2, RIPK4, RNASEL, RNASET2, RND2, RNF112, RNF128, RNF167, RNF175, RNF182, RNF19B, RNF212B, RNF43, RNF44, RO60, ROBO2, ROR1, ROR2, RP2, RPAIN, RPF2, RPL9, RPP25, RPP40, RPS6KL1, RPUSD1, RRAD, RRBP1, RRP1, RRP12, RRP15, RRP9, RRS1, RSPH14, RSPO2, RSPO3, RTL1, RTL3, RTN4RL1, RUNX1, RUNX2, RWDD2B, S100A10, S100A16, S100A2, S100A3, S100A6, S100B, S1PR5, SACK1G, SACK1H, SACS, SALL1, SALL4, SAMD11, SAMD3, SAMHD1, SARDH, SATB1, SBK1, SCAMP2, SCAMP5, SCARF1, SCD, SCFD2, SCG2, SCG5, SCN11A, SCN1A, SCN1B, SCN2A, SCN3B, SCN4A, SCN7A, SCNN1D, SCRN2, SCUBE1, SCUBE2, SCUBE3, SCYL3, SDAD1, SDC4, SDF2L1, SEC11C, SEC16B, SEC31A, SEC31B, SELENBP1, SELENOP, SELENOV, SELL, SELPLG, SEMA3B, SEMA3F, SEMA4G, SEMA6A, SEMA6B, SEMA6C, SEMA6D, SEMA7A, SERINC2, SERINC5, SERPINB1, SERPINB7, SERPINB9, SERPING1, SERTAD4, SERTM1, SESN3, SEZ6, SEZ6L, SEZ6L2, SFRP1, SFRP2, SGK2, SGMS1, SGMS2, SH2B2, SH2B3, SH3BGRL2, SH3GL3, SH3RF1, SH3RF2, SH3TC1, SH3TC2, SHB, SHC4, SHCBP1, SHF, SHISA3, SHISA6, SHISA9, SHOX2, SHROOM3, SHTN1, SIAH3, SIGLEC15, SIRAL2, SIRPB1, SIX2, SKAP2, SKP2, SLC10A3, SLC12A2, SLC12A7, SLC12A8, SLC16A4, SLC16A5, SLC16A9, SLC17A7, SLC17A8, SLC18A2, SLC18B1, SLC20A1, SLC22A4, SLC25A27, SLC25A32, SLC25A43, SLC25A47, SLC25A51, SLC27A3, SLC27A4, SLC28A3, SLC29A1, SLC29A2, SLC29A4, SLC2A11, SLC2A12, SLC2A13, SLC2A14, SLC2A4, SLC30A1, SLC30A8, SLC35A2, SLC35C1, SLC35E2B, SLC35E4, SLC35F1, SLC35F2, SLC40A1, SLC41A2, SLC43A2, SLC44A5, SLC49A4, SLC51B, SLC6A15, SLC6A16, SLC6A17, SLC6A2, SLC6A6, SLC6A8, SLC7A3, SLC9A1, SLC9A7, SLCO1A2, SLCO3A1, SLCO4C1, SLFN11, SLFN13, SLIT2, SLITRK4, SLITRK5, SMAD9, SMAGP, SMIM1, SMIM10L2A, SMIM10L2B, SMIM15, SMIM24, SMIM34, SMOC1, SMPD3, SMPDL3A, SMS, SMTNL1, SNCA, SNCB, SNCG, SOAT1, SOCS2, SORBS1, SORBS2, SORCS1, SORCS2, SORCS3, SOST, SOSTDC1, SOX12, SOX17, SOX2, SOX3, SOX6, SOX8, SP100, SP110, SP140, SP6, SPACA6, SPAG1, SPATA16, SPEF2, SPINT1, SPOCD1, SPOCK1, SPOCK3, SPR, SPRY1, SPRYD3, SRD5A3, SREBF1, SRFBP1, SRM, SRPRB, SRPX, SRRM3, SRSF10, SSBP2, SSC4D, SSC5D, ST3GAL4, ST6GAL1, ST6GAL2, ST6GALNAC3, ST8SIA3, STAC, STAC2, STAG3, STAMBPL1, STAP2, STARD8, STAT5A, STC1, STEAP1, STEAP3, STEAP4, STK32B, STKLD1, STS, STX1A, SULT1A1, SULT1A2, SULT1C2, SULT1C4, SUSD5, SVBP, SVEP1, SVIL, SWT1, SYCE1L, SYCP2, SYCP2L, SYN1, SYNDIG1, SYNDIG1L, SYNGR1, SYNPO, SYP, SYPL1, SYT11, SYT13, SYTL5, TAC1, TAC3, TACC2, TACSTD2, TAF1B, TAGLN2, TAL1, TAMALIN, TAS2R31, TASOR2, TBC1D10C, TBC1D8B, TBX15, TBX2, TBX22, TCAF2, TCAP, TCF19, TCF24, TCIM, TCTA, TDO2, TEKT2, TEKT3, TENM1, TESC, TESK2, TESMIN, TEX261, TFAP2B, TFB2M, TFE3, TG, TGFBI, TGFBR2, TGIF2, THBS2, THBS4, THEMIS, THSD1, THSD7A, TIE1, TIFA, TIMM10, TIMM21, TIMP1, TIMP2, TIMP3, TJP2, TLCD3A, TLE2, TLL2, TLR6, TM7SF2, TM9SF4, TMA16, TMC6, TMCC3, TMCO4, TMED7, TMEFF1, TMEM100, TMEM114, TMEM119, TMEM131L, TMEM132B, TMEM132D, TMEM150C, TMEM151A, TMEM151B, TMEM156, TMEM158, TMEM169, TMEM17, TMEM178B, TMEM185B, TMEM200A, TMEM204, TMEM225B, TMEM234, TMEM255A, TMEM255B, TMEM26, TMEM266, TMEM33, TMEM40, TMEM44, TMEM62, TMEM63A, TMEM63C, TMEM72, TMEM74B, TMEM92, TMOD2, TMPRSS2, TMSB15A, TMT1A, TMX1, TNFAIP2, TNFAIP3, TNFRSF10D, TNFRSF11B, TNFRSF1B, TNFRSF21, TNFRSF9, TNFSF18, TNFSF9, TNN, TNNT1, TNS2, TOR1AIP1, TOR4A, TOX, TOX2, TOX3, TPBG, TPD52, TPD52L1, TPH1, TPPP, TRABD2A, TREM1, TRIB1, TRIB3, TRIL, TRIM14, TRIM2, TRIM22, TRIM55, TRIM66, TRIM71, TRIML2, TRMT61A, TRMT9B, TRO, TRPA1, TSC22D3, TSHZ2, TSPAN13, TSPAN18, TSPAN2, TSPAN33, TSPAN5, TSPAN7, TSPO, TSPYL5, TSR1, TTBK2, TTC21A, TTC23, TTC23L, TTC27, TTC28, TTC29, TTLL3, TUB, TUBA1C, TUNAR, TUSC1, TUT4, TWF1, TWIST2, TXK, UAP1L1, UBAP1L, UBASH3B, UBE2A, UBE2L6, UBE3C, UBL4B, UBTD1, UBXN8, UCMA, UCN2, UCP2, UCP3, UGDH, UGT2B7, UGT3A2, UHMK1, UHRF2, UNC119, UNC13D, UNC5A, UNC5B, UNC5CL, UPB1, UQCC5, URB1, USH1C, USP36, USP49, UTP15, UTP25, UTP3, UTP4, UXT, VANGL1, VANGL2, VASH1, VASH2, VAT1L, VAV2, VAX2, VCPIP1, VDR, VEGFD, VEPH1, VGF, VIP, VKORC1, VKORC1L1, VMO1, VPS18, VPS37D, VPS39, VPS4B, VSTM4, WBP1, WDR27, WDR3, WDR31, WDR43, WDR44, WDR86, WDR90, WFDC3, WFIKKN1, WNK4, WNT2B, WNT5B, WNT7B, WNT9A, WSB1, WSCD2, WWC1, WWC3, XDH, XG, XKR4, XPNPEP2, XYLT1, YBX2, YJEFN3, YPEL1, YPEL3, YPEL4, ZBTB20, ZBTB38, ZBTB46, ZBTB8B, ZC3H6, ZC3HAV1, ZDHHC12, ZDHHC2, ZDHHC9, ZFHX4, ZFP14, ZFP3, ZFP42, ZFR2, ZFYVE28, ZKSCAN7, ZKSCAN8, ZMAT3, ZMPSTE24, ZMYM2, ZNF117, ZNF132, ZNF133, ZNF135, ZNF169, ZNF214, ZNF219, ZNF232, ZNF233, ZNF235, ZNF250, ZNF257, ZNF302, ZNF320, ZNF322, ZNF334, ZNF354C, ZNF365, ZNF385A, ZNF385C, ZNF385D, ZNF391, ZNF395, ZNF397, ZNF415, ZNF419, ZNF454, ZNF467, ZNF469, ZNF471, ZNF474, ZNF48, ZNF483, ZNF497, ZNF517, ZNF528, ZNF540, ZNF554, ZNF560, ZNF572, ZNF577, ZNF578, ZNF594, ZNF605, ZNF607, ZNF610, ZNF619, ZNF627, ZNF662, ZNF667, ZNF681, ZNF711, ZNF713, ZNF717, ZNF726, ZNF740, ZNF774, ZNF792, ZNF804A, ZNF821, ZNF83, ZNF846, ZNF852, ZNF860, ZNF879, ZNF880, ZP3, ZSCAN12, ZSCAN16, ZSCAN2, ZSCAN23, ZSCAN30, ZSWIM4, ZSWIM6, ZYG11A

Column: 41467_2021_23327_MOESM6_ESM.xlsx-Tabelle1-Co-IP_experiment_coupled_to_MS_MS
Caption: mutant HA-tagged CHD6 using a piggybac vector (like in ref. 45; Fig. 4c). Following **2**  Supplementary Data 2
Genes (675): AATF, ABCD3, ABCE1, ABCF1, ACIN1, ACOT7, ACTG1, ACTL6A, ACTN1, ACTN4, ACTR2, ACTR3, ACTR8, ADAR, ADNP, AGRN, AHCTF1, AHCY, AKAP17A, AKAP8L, ALDH18A1, ALYREF, ANOS1, AP2M1, AP3D1, APOE, ARF4, ARGLU1, ARID2, ARL6IP4, ARPC1A, ARPC1B, ARPC2, ARPC3, ARPC5, ARPC5L, ATAD3A, ATAD3B, ATIC, ATP5F1A, ATP5F1B, ATRX, AURKB, BAG2, BANF1, BAZ1A, BAZ1B, BAZ2A, BCLAF1, BLM, BMS1, BOP1, BRD7, BRIX1, C11orf98, C18orf21, C1orf35, CAD, CAPZA1, CAPZB, CBLL1, CBR1, CBX2, CBX3, CBX5, CCDC137, CCDC59, CCDC61, CCDC86, CCT8, CDC20, CDC5L, CDCA2, CDCA7L, CDCA8, CDK5RAP2, CEBPZ, CECR2, CENPV, CEP128, CEP131, CEP135, CEP250, CFL1, CGN, CGNL1, CHD1, CHD2, CHD4, CHD6, CHMP1B, CHMP2B, CHMP4B, CHTOP, CIRSR, CKB, CLINT1, CLTC, CLU, COIL, COL18A1, COPA, CORO1C, CP, CRABP1, CROCC, CSDE1, CSNK2A2, CSNK2B, CTCF, DAPK3, DBN1, DBT, DCAF13, DCD, DDX1, DDX10, DDX17, DDX18, DDX21, DDX23, DDX24, DDX27, DDX31, DDX39B, DDX41, DDX46, DDX47, DDX5, DDX50, DDX52, DDX54, DDX56, DEK, DHX15, DHX30, DHX37, DHX9, DIMT1, DKC1, DNAJA1, DNAJB6, DNAJC9, DNMT3A, DNMT3B, DNTTIP2, DPPA2, DPPA4, DSG1, DSG2, DSP, DSTN, EBNA1BP2, EEF2, EFTUD2, EIF2S1, EIF2S2, EIF3D, EIF4A3, EIF6, ELAVL1, EMD, ENO1, EPB41L5, ERH, ESF1, FASN, FAU, FBL, FCF1, FGB, FGG, FKBP4, FKBP8, FLII, FLNA, FN1, FSCN1, FTSJ3, FUS, FXR1, FYTTD1, G3BP2, GAPDH, GAR1, GART, GJA1, GLYR1, GNL2, GNL3, GPATCH4, GPATCH8, GPC4, GTF3C1, GTF3C5, GTPBP4, H1-0, H1-1, H1-10, H1-2, H1-3, H1-4, H1-5, H1-6, H2BC21, H4C1, HACD3, HELLS, HNRNPA0, HNRNPA2B1, HNRNPA3, HNRNPC, HNRNPD, HNRNPDL, HNRNPF, HNRNPH1, HNRNPH3, HNRNPK, HNRNPL, HNRNPM, HNRNPR, HNRNPU, HNRNPUL1, HP1BP3, HSD17B4, HSP90AA1, HSP90AB1, HSP90B1, HSPA2, HSPA5, HSPA8, HSPA9, HSPG2, HSPH1, IGF2BP1, IGF2BP2, IGF2BP3, ILF2, ILF3, IMPDH2, INCENP, INO80, IQGAP1, ISG20L2, JARID2, JUP, KAT7, KEAP1, KHDRBS1, KIAA1671, KIF22, KIF23, KMT2A, KNOP1, KPNA2, KPNB1, KRI1, KRR1, KRT18, L1TD1, LAMA1, LAMB1, LAMC1, LARP7, LARS1, LAS1L, LBR, LDHB, LIG3, LIMA1, LIMCH1, LIN28A, LLPH, LMNA, LMNB1, LMO7, LRPPRC, LSR, LUC7L, LUZP1, LYAR, LZTS2, MACROH2A1, MAGED2, MAK16, MAT2A, MATR3, MCM2, MCM3, MCM4, MCM5, MCM6, MCM7, MFAP1, MKI67, MPRIP, MRPS14, MRPS15, MRPS25, MRPS34, MRTO4, MSH6, MSN, MTHFD1, MTREX, MYBBP1A, MYEF2, MYH10, MYH14, MYH9, MYL6, MYL6B, MYO18A, MYO1B, MYO1C, MYO1D, MYO1E, MYO5A, MYO5C, MYO6, N4BP3, NASP, NAT10, NEXN, NFRKB, NGDN, NHP2, NID1, NIFK, NKAP, NKRF, NOC2L, NOC3L, NOL10, NOL12, NOL6, NOL9, NOLC1, NOM1, NONO, NOP10, NOP14, NOP16, NOP2, NOP53, NOP56, NOP58, NPM1, NPM3, NSA2, NSD2, NUCLEOLIN, NUMA1, NUP133, NUP153, NUP205, NUP214, NUP93, NUP98, NXF1, PABPC4, PAK1IP1, PARP1, PBRM1, PCBP1, PCBP2, PCNT, PDCD11, PES1, PFN1, PGAM5, PHB1, PHB2, PHF10, PHF6, PHGDH, PKM, PKP2, PLEC, PLEKHG3, PLK1, PNN, POGZ, POLR1B, POLR2B, POLR2E, POLR2H, POM121, PON1, POP1, POP4, PPHLN1, PPIA, PPIG, PPP1CC, PPP1R12A, PPP1R18, PPP1R9A, PPP1R9B, PRDX1, PRKDC, PRP4K, PRPF19, PRPF6, PRPF8, PSIP1, PSMC1, PSMC2, PSMC3, PSMC4, PSMC5, PSMC6, PSMD2, PSMD3, PTBP1, PTGES3, PUM3, PWP1, RACGAP1, RACK1, RAE1, RAI14, RALY, RAN, RANBP1, RANBP2, RBBP7, RBM12B, RBM14, RBM15, RBM15B, RBM28, RBM34, RBM39, RBM8A, RBMX, RBMX2, RCC2, RCL1, REXO4, RFC1, RIOX1, RMP64, RNPS1, RPF2, RPL10, RPL10A, RPL11, RPL12, RPL13, RPL13A, RPL14, RPL15, RPL17, RPL18, RPL18A, RPL19, RPL21, RPL22, RPL22L1, RPL23, RPL23A, RPL24, RPL26, RPL26L1, RPL27, RPL27A, RPL28, RPL29, RPL3, RPL30, RPL31, RPL32, RPL34, RPL35, RPL35A, RPL36, RPL36A, RPL37, RPL37A, RPL38, RPL4, RPL5, RPL6, RPL7, RPL7A, RPL7L1, RPL8, RPL9, RPN1, RPS11, RPS12, RPS13, RPS14, RPS15, RPS15A, RPS16, RPS17, RPS18, RPS19, RPS19BP1, RPS2, RPS20, RPS23, RPS24, RPS25, RPS27, RPS27A, RPS27L, RPS28, RPS3, RPS3A, RPS4X, RPS5, RPS6, RPS7, RPS8, RPS9, RPSA, RRBP1, RRP1, RRP12, RRP15, RRP1B, RRP7A, RRS1, RSF1, RSL1D1, RSL24D1, RTCB, RUVBL1, RUVBL2, SALL2, SAP18, SCAF1, SCAF11, SDAD1, SENP3, SERPINH1, SFPQ, SGO1, SHMT2, SHROOM2, SIPA1L1, SIPA1L3, SLC25A3, SLC25A5, SLTM, SMARCA1, SMARCA4, SMARCA5, SMARCB1, SMARCC1, SMARCC2, SMARCD1, SMARCD2, SMARCE1, SMC1A, SMC3, SND1, SNRNP200, SNRNP40, SNRNP70, SNRPD1, SNRPD2, SNRPD3, SNRPE, SNU13, SON, SPATS2L, SPOUT1, SPTAN1, SPTBN1, SQSTM1, SRP14, SRPX, SRRM1, SRRM2, SRSF1, SRSF10, SRSF2, SRSF3, SRSF4, SRSF5, SRSF6, SRSF7, SRSF9, SSR4, SSRP1, STAU1, STAU2, STT3B, SUGP2, SUPT16H, SURF6, SUZ12, SVIL, SYNCRIP, TAF15, TARDBP, TBL3, TCOF1, TCP1, TECR, THRAP3, TJP1, TJP2, TJP3, TKT, TMOD3, TOP1, TOP2A, TOP2B, TPI1, TPM1, TPM2, TPM4, TRA2A, TRA2B, TRIM28, TRIM71, TRMT10C, TSR1, TUBA1C, TUBB, TUBB2B, TUBB4B, TUBB6, TUFM, U2AF1, UACA, UBTF, UGP2, UPF1, UTF1, UTP11, UTP18, UTP23, UTP3, VIM, VIRMA, VRTN, WDR1, WDR12, WDR36, WDR43, WDR46, WDR75, XRCC5, XRCC6, XRN2, YBX1, YTHDC1, YWHAE, ZBTB11, ZC3H18, ZC3HAV1, ZCCHC7, ZFC3H1, ZFP62, ZMYM3, ZMYND8, ZNF146, ZNF22, ZNF281, ZNF326, ZNF462, ZNF483, ZNF512, ZNF532, ZNF638, ZNF770, ZNF90, ZNF93, ZSCAN10

Column: 41467_2021_23327_MOESM11_ESM.xlsx-Fig4j-Unnamed_3
Genes (9): BROX, DNAAF1, IGF1R, KDM4C, LAMP1, PDP1, PHC2, PKN2, SPPL3

Column: 41467_2021_23327_MOESM11_ESM.xlsx-SupplFig2e-Unnamed_3
Genes (7): BROX, IGF1R, PHC2, PKN2, SLC35B1, SPPL3, TBCK
